Paper: PMC12895798
Gene lists read by software from the paper's tables and supplementary files (Rummagene). Names were converted to human gene symbols, whatever the organism studied; row order is not kept.

Column: 40168_2026_2343_MOESM1_ESM.xlsx-Table_S2-Table_S2_Primer_sequences_are_used_for_real-time_PCR_analysis
Genes (14): ACOX1 PCK1 FAS PLIN1 PNPLA2 ACSL1 CIDEC GAPDH ACLY PC ACTB CPT2 ACSS2 CD36
